Paper: PMC11389452
Gene lists read by software from the paper's tables and supplementary files (Rummagene). Names were converted to human gene symbols, whatever the organism studied; row order is not kept.

Column: 12964_2024_1814_MOESM1_ESM.pdf-1-Unnamed_0
Genes (8): BIRC5, FANCI, MRE11, MSH6, PFKFB3, SMARCA4, SMARCC1, SMARCE1

Column: 12964_2024_1814_MOESM1_ESM.pdf-2-YM155
Genes (13): AXIN2, BACH1, BCL6, CBX5, DOT1L, EIF2AK4, MDM4, MYC, POLM, RTEL1, UBA7, VRK1, XRCC3

Column: 12964_2024_1814_MOESM1_ESM.pdf-2-SPATA22_FANCA
Genes (13): ASCC3, CCND1, CDKN1A, DOT1L, DTX3L, FBH1, PARP9, PML, PNKP, POLM, RMI2, RTEL1, SP100

Column: 12964_2024_1814_MOESM1_ESM.pdf-2-MARF1SHLD2
Genes (13): ATAD5, AXIN2, BACH1, CBX5, CD44, CUL4A, EIF2AK4, EXO5, HIPK2, MORC2, MSH2, MYC, VRK1

Column: 12964_2024_1814_MOESM1_ESM.pdf-20-Subunits
Genes (5): ARID1A, DPF2, SMARCA4, SMARCC2, SMARCD1

Column: 12964_2024_1814_MOESM1_ESM.pdf-20-Subunits_1; 12964_2024_1814_MOESM1_ESM.pdf-21-Subunits_1
Genes (7): ARID2, BRD7, PBRM1, PHF10, SMARCA4, SMARCC2, SMARCD1

Column: 12964_2024_1814_MOESM1_ESM.pdf-22-Unnamed_0
Genes (5): ACTL6A, SMARCA4, SMARCB1, SMARCD1, SMARCE1

Column: 12964_2024_1814_MOESM1_ESM.pdf-22-Subunits
Genes (5): ARID2, SMARCA4, SMARCC2, SMARCD1, SMARCE1

Column: 12964_2024_1814_MOESM3_ESM.xlsx-Table_T2_DDR_network_BvCR-protein
Genes (197): ACSL3, ACTN4, ACTR2, ADAR, AHCTF1, AKAP8L, ALKBH2, AMD1, ANK3, ANKFY1, ARID1A, ARID1B, ATAD5, ATR, ATRIP, ATRX, BAG3, BRIP1, CAB39, CAD, CAPN1, CAPN2, CCAR2, CCT2, CCT4, CCT8, CDC37, CDKN1A, CENPX, CETN3, CHTF18, COL1A1, COPA, COPB1, COPS8, CSNK2A2, CTPS1, CUL4A, CUL4B, CUL9, DCAF13, DDB1, DDB2, DDX60, DHX30, DNAJB1, DNAJB6, DPF2, DSCC1, DST, DYNC1H1, ELAVL1, ERCC4, ERLIN2, EVL, EXO1, EXO5, FAAP24, FANCA, FANCC, FANCI, FANCL, FARSB, FBXW8, FKBP4, FOXK1, GAK, GGCT, GTF2E2, HGS, HMGB2, HNRNPD, HNRNPDL, HSPD1, ICAM1, KEAP1, KPNA1, KPNA6, KRT18, LARP7, LENG1, LPP, LRPAP1, LSG1, LSS, MCM8, MGMT, MKI67, MLH1, MMS19, MPG, MPRIP, MRE11, MRPL11, MSH2, MSH6, MUS81, MYBBP1A, MYO6, NELFA, NHEJ1, NISCH, NKAP, NNT, NTHL1, NUMA1, OGT, OPA1, ORC6, PALB2, PARG, PARK7, PARP3, PDS5A, PFDN5, PFKP, PGM1, PIP4K2B, PLD1, PLS3, PNKP, PNPLA6, POLA1, POLA2, POLD1, POLE, POLG, POLH, POLM, POLN, PRIMPOL, PSMD1, PSMD3, PWP1, PYGB, RAD23B, RAD50, RAD51B, RAD51C, RAD52, RAE1, RFC1, RFC3, RFC4, RIC8A, RMI2, RNASEH2A, RNF4, RNF8, RPA4, RPL19, RPL5, RRBP1, RRP1B, RUVBL1, SAFB, SENP5, SETMAR, SHPRH, SLC25A12, SLC25A13, SMARCA2, SMARCA4, SMARCB1, SMARCC1, SMARCD1, SMARCD2, SMARCE1, SMUG1, SNRNP40, SNX5, SPECC1L, SPIDR, SS18, STAG1, STAT3, STK11, SUPT5H, SVIL, SWSAP1, TECR, TOP2A, TP53, TP53BP1, UBE2V2, UIMC1, USP7, UVSSA, VWA8, XAB2, XPC, XPO5, XRCC3, XRCC4, XRCC5, ZC3HAV1, ZSWIM7

Column: 12964_2024_1814_MOESM4_ESM.xlsx-Table_T3_Motif_Overlap-ReMap
Genes (213): AHR, AR, ARNT, ATF1, ATRX, BCL11A, BCL3, BCL6, BCLAF1, BCOR, BHLHE40, BMAL1, BRCA1, BRD2, BRD4, BRF2, CBX1, CDK7, CDK8, CDK9, CDX2, CEBPA, CHD1, CHD2, CHD8, CIITA, CLOCK, CREB1, CREBBP, CREM, CRY1, CTBP1, CTBP2, CTCF, CTCFL, CXXC4, DDX20, DDX5, DIDO1, DPF2, DUX4, E2F6, E2F7, EBF1, EGLN2, EGR1, ELF1, ELF3, EP300, ESR1, ETS1, ETV1, ETV6, EZH2, FLI1, FOXK2, FOXP1, FOXP2, GABPA, GATA1, GATA2, GATA3, GATA4, GFI1B, GLYR1, GSPT2, GTF2F1, HBP1, HCFC1, HDAC1, HDAC2, HDAC6, HDGF, HIF1A, HINFP, HOXA9, HSF1, ID3, IKZF1, IRF4, IRF9, JARID2, JMJD1C, JMJD6, JUND, KDM1A, KDM4A, KDM4B, KDM5B, KDM6B, KLF1, KLF4, KLF6, KLF9, KMT2A, KMT2B, LMO2, MAFB, MAFK, MAX, MAZ, MED1, MEIS2, MIER1, MLLT1, MTA2, MXI1, MYB, MYCN, MYNN, NANOG, NBN, NCOA1, NCOA3, NEUROD1, NFATC1, NFE2, NFE2L2, NFKB1, NFKB2, NFKBIA, NFRKB, NIPBL, NKX2-2, NME2, NONO, NOTCH1, NR2F1, NR3C1, NRF1, OCA2, PALB2, PAX5, PAX8, PBX2, PBX3, PCGF2, PDX1, PHF8, PIAS1, PKNOX1, POU2F2, POU4F2, POU5F1, PYGO2, RAD21, RBBP5, RBPJ, RCOR1, RELB, REST, RUNX1, RUNX2, RUNX3, SAP30, SATB1, SETDB1, SIN3A, SIX2, SMAD3, SMARCA4, SMARCC1, SMC1A, SMC3, SNAI2, SNAPC4, SND1, SOX2, SP1, SPI1, SREBF2, STAT1, STAT5A, SUZ12, TAF1, TAF7, TAL1, TARDBP, TBL1X, TBP, TBX21, TCF12, TCF3, TEAD4, TERF1, TFAP4, TGIF2, TP53, TRIM24, TRIM28, TSC22D4, TWIST1, UBTF, USF1, VDR, XBP1, YAP1, YY1, ZBTB7A, ZC3H8, ZEB2, ZFP36, ZKSCAN1, ZMYND11, ZNF143, ZNF175, ZNF24, ZNF263, ZNF318, ZNF592, ZNF644, ZNF740, ZZZ3

Column: 12964_2024_1814_MOESM4_ESM.xlsx-Table_T3_Motif_Overlap-HOCOMOCO
Genes (244): AHR, ALX1, ARNT, ARNT2, ASCL1, ASCL2, ATF1, ATF2, ATF3, ATF4, ATF6, BACH1, BACH2, BARX1, BARX2, BATF, BPTF, CDX2, CEBPA, CEBPB, CEBPD, CEBPE, CEBPG, CLOCK, CREB1, CREM, CRX, CSTA, CTCF, CUX2, DBP, DDIT3, DLX2, DLX3, DLX5, DPRX, E2F1, E2F2, E2F3, E2F4, E2F6, E2F7, EBF1, EGR1, EGR2, ELF2, EOMES, ERG, ESR1, ESR2, ESRRA, ESRRB, ESRRG, ETV3, ETV4, ETV6, ETV7, FEV, FIGLA, FOS, FOSB, FOSL2, FOXC2, FOXD3, FOXH1, FOXK1, GATA2, GATA5, GFI1, GFI1B, GLI1, GLI3, GLIS3, GRHL1, GSC, GSC2, HAND1, HBP1, HES1, HIC1, HIC2, HIF1A, HLF, HLTF, HMGA1, HMX2, HMX3, HNF4A, HNF4G, HSF1, HSF2, ID4, IKZF1, IRX2, ISL1, ISL2, JUN, JUNB, JUND, KLF15, KLF3, KLF4, KLF5, KLF6, LEF1, LHX6, LYL1, MAF, MAFA, MAFB, MAFF, MAFG, MAFK, MAX, MAZ, MECP2, MEIS1, MESP1, MITF, MSX2, MTF1, MXI1, MYCN, MYF6, MYOD1, MZF1, NANOG, NEUROG2, NFAT5, NFE2, NFIA, NFIB, NFIC, NFIL3, NFKB1, NOBOX, NR0B1, NR1D1, NR1H3, NR1H4, NR1I2, NR1I3, NR3C1, NR4A1, NR4A2, NR5A2, NRL, OLIG2, ONECUT1, OSR2, OTX1, OTX2, PATZ1, PAX2, PAX5, PAX6, PAX8, PBX1, PBX3, PDX1, PITX1, PITX2, PITX3, PPARA, PPARG, PROX1, PRRX1, PTF1A, PURA, RARA, RARB, RARG, RAX2, RBPJ, REL, RELB, RFX1, RFX4, RFX5, RORA, RORC, RUNX1, RUNX2, RUNX3, RXRA, RXRB, SALL4, SIX1, SIX2, SMAD1, SMAD2, SMAD3, SMAD4, SNAI1, SOX13, SOX17, SOX2, SOX5, SOX9, SP2, SP3, SP4, SPIC, STAT1, STAT6, TAF1, TAL1, TBR1, TBX1, TBX15, TBX20, TBX21, TBX3, TBX5, TCF12, TCF4, TEAD1, TEAD2, TEAD4, TEF, TFAP4, TFCP2, TFDP1, TFE3, TGIF1, THAP1, TLX1, TP53, TP73, USF1, VDR, VEZF1, WT1, XBP1, ZBTB6, ZEB1, ZFHX3, ZFP42, ZFX, ZIC1, ZIC3, ZNF18, ZNF76, ZNF85

Column: 12964_2024_1814_MOESM4_ESM.xlsx-Table_T3_Motif_Overlap-Overlap
Genes (114): AHR, ARNT, ATF1, CBX1, CDK8, CDK9, CDX2, CEBPA, CLOCK, CREB1, CREM, CTCF, CTCFL, DDX20, DDX5, DIDO1, DPF2, E2F6, E2F7, EGR1, ELF1, ESR1, ETV6, FOXK1, FOXP1, FOXP2, GABPA, GATA2, GFI1, GFI1B, GLYR1, GSPT2, HBP1, HCFC1, HDAC1, HDAC2, HDAC6, HIF1A, HSF1, IKZF1, JMJD1C, JUND, KDM1A, KDM4A, KLF4, KLF6, MAFB, MAFG, MAFK, MAX, MAZ, MED1, MITF, MXI1, MYCN, NANOG, NBN, NFE2, NFKB1, NIPBL, NME2, NONO, NR1H3, NR3C1, PAX5, PAX8, PBX3, PDX1, POU2F2, PURA, RAD21, RBPJ, RCOR1, RELB, RUNX1, RUNX2, RUNX3, RXRA, RXRB, SAP30, SATB1, SIX2, SMAD1, SMAD2, SMAD3, SMARCA4, SMARCC1, SMC3, SND1, SOX2, SP1, STAT1, STAT5A, STAT6, SUZ12, TAF1, TAL1, TBL1X, TBX21, TEAD4, TFAP4, TFCP2, TFE3, TRIM24, TRIM28, UBTF, USF1, VDR, VEZF1, XBP1, YY1, ZEB2, ZNF740, ZZZ3

Column: 12964_2024_1814_MOESM5_ESM.xlsx-Table_T4_WGCNA_BRG1hi_lo-gene_id
Genes (843): AAAS, AAR2, AASS, ACER2, ACIN1, ACTN4, ACTR2, ACTR5, ADAMTS1, ADAR, ADARB1, ADRB2, AEBP2, AGO2, AKAP8, AKAP8L, ALKBH2, ANAPC7, ANKLE2, ANKRD17, AP3B1, AP3D1, APBB1, APLP1, APP, APPL2, AQR, ARID1A, ARID1B, ARID5A, ASCC3, ASF1B, ASXL1, ATAD5, ATF3, ATF6, ATF7IP2, ATG5, ATP23, ATR, ATRIP, ATRX, AURKA, AVEN, AXIN1, AXIN2, BABAM2, BACC1, BACH1, BAG3, BAG4, BANP, BATF, BATF3, BAZ1B, BCAT1, BCL2L12, BCL6, BCL7B, BCLAF3, BCOR, BEX4, BHLHE40, BICRAL, BIN3, BMP4, BMPR2, BRD1, BRD8, BRIP1, BRME1, BTAF1, BUB1, BUB3, BUD13, BUD23, C6orf89, CALCOCO1, CALM2, CAMK2D, CAND1, CARF, CASK, CASP3, CASZ1, CBFA2T2, CBX1, CBX2, CBX4, CBX5, CBX7, CCAR2, CCDC102B, CCDC69, CCNB2, CCNI2, CCNJ, CCNL1, CCNT2, CCNY, CCP110, CCR6, CCT2, CCT4, CCT8, CD28, CD40, CD44, CDADC1, CDC23, CDC27, CDC5L, CDC7, CDCA5, CDK12, CDK14, CDK3, CDK5RAP3, CDK8, CDKN1A, CDKN1C, CDKN3, CDT1, CEBPG, CELF6, CENPC, CENPX, CEP152, CEP295, CETN3, CFL1, CHD5, CHD6, CHD7, CHMP1B, CHMP4B, CHORDC1, CHRAC1, CHTF18, CIRBP, CITED2, CKAP2, CLU, CNOT1, CNOT6L, CNOT9, COMMD1, COPRS, CPEB1, CREB3L4, CREBRF, CRLF3, CRNKL1, CRTC2, CSNK2A1, CSNK2A2, CSRNP1, CSRNP2, CSTF3, CTBP2, CTLA4, CTNNB1, CTR9, CUL1, CUL4A, CUL4B, CUL9, CWC15, CWC27, CYP1B1, DAB2, DAZAP1, DBR1, DCDC1, DCP1B, DDB1, DDB2, DDX17, DDX39A, DDX47, DDX5, DEK, DFFA, DFFB, DHX35, DLX4, DMTF1, DNAJB1, DNMT1, DNMT3B, DOT1L, DPY30, DSCC1, DSN1, DUS3L, DYRK2, E2F6, EAPP, EDC3, EEPD1, EFHC1, EGR3, EID1, EIF2AK4, EIF4A3, ELAVL1, ELF2, ELK3, EML3, ENTR1, ERCC4, ERCC6L, ESCO1, ESRRB, ETS2, ETV6, EXO1, EXO5, EXOC2, EXOC3, EXOC4, EXOC5, EXOC6, EXOSC9, EYA3, FAAP24, FAF1, FAM168A, FANCA, FANCC, FANCI, FANCL, FBH1, FBL, FBP1, FBXW7, FEM1B, FGFR4, FLI1, FNIP2, FOSL2, FOXM1, FOXO3, FOXP1, FOXP3, GABPB2, GADD45A, GAR1, GATA3, GINS2, GINS4, GLO1, GMEB2, GRSF1, GRWD1, GTF2A2, GTF2E2, GTF2F1, GTF2F2, GTF2IRD1, GTF3C4, HAT1, HAUS8, HCLS1, HDAC2, HDAC4, HDAC6, HDAC7, HDAC9, HEMK2, HIPK2, HIPK3, HIVEP1, HIVEP3, HMGB2, HMGN1, HMGN2, HNRNPA0, HNRNPA1, HNRNPD, HNRNPK, HNRNPL, HNRNPR, HOPX, HOXB2, HOXB3, HOXB6, HOXB7, HP1BP3, HSBP1, HSPA8, HSPD1, IKBKB, IKZF4, IL7R, IMMP2L, ING1, ING2, INIP, INO80, INTS12, INTS5, IQGAP3, IRF2BP2, IRF2BPL, IRF3, ISY1, ITGB1, JADE1, JADE3, JAZF1, JMY, JUN, JUNB, KCNQ1, KDM1A, KDM3B, KDM4B, KDM4C, KDM6A, KDM7A, KDM8, KHDRBS1, KHDRBS3, KHSRP, KIAA0753, KIF20B, KIF3A, KLF10, KLF11, KLF16, KLF2, KLF3, KLF9, KLHL18, KMT2E, KMT5C, KNSTRN, KPNA1, KPNA6, KPNB1, L3MBTL3, L3MBTL4, LARP1, LARP7, LEF1, LIME1, LIN37, LMCD1, LMNB1, LMNB2, LPIN1, LRP6, LSM11, LSM14A, LSM6, LUC7L, LUC7L2, LUC7L3, LYL1, MACROH2A2, MAFF, MAFG, MAGEF1, MAML1, MAML2, MAML3, MAMLD1, MAP3K4, MAP4, MAPRE1, MARF1, MAU2, MAX, MBTD1, MCM10, MCM3, MCM5, MCM8, MCMBP, MDM4, MED1, MED13L, MED14, MED24, MED28, MED30, MEIKIN, MELK, METTL23, MEX3D, MFAP1, MGME1, MGMT, MICAL2, MIER2, MIIP, MIS18A, MKI67, MLF1, MLH1, MLLT10, MLX, MORC2, MORF4L2, MRE11, MRNIP, MSH2, MSH6, MSL1, MTA2, MTOR, MXI1, MYBBP1A, MYC, MYO16, MYO6, NAA40, NCAPG2, NCAPH, NCBP2, NCBP3, NCOA3, NCOA6, NCOR2, NDE1, NDFIP1, NELFA, NELFCD, NFATC1, NFIC, NFRKB, NFYC, NME6, NOCT, NONO, NOP53, NPAS2, NPR2, NR1D1, NR1H3, NR2C1, NR3C1, NR3C2, NR4A1, NR6A1, NRIP1, NSD2, NSD3, NSFL1C, NSMCE1, NSMCE2, NSMCE3, NSRP1, NT5E, NTHL1, NUDC, NUMA1, NUP62, NUP98, NVL, OBI1, OGT, ORC6, PABPC4, PALB2, PAPOLG, PARK7, PAX5, PBX1, PCBP4, PCGF3, PCIF1, PDE12, PDGFB, PDS5A, PELP1, PFKM, PHF14, PHGDH, PHLDA3, PIAS1, PIAS4, PICK1, PKD2, PLAGL2, PML, POLA1, POLA2, POLD1, POLE, POLG2, POLH, POLR2A, POLR2C, POLR2E, POLR2H, POU2AF1, PPIL1, PPIL2, PPP1R8, PPP2R2D, PPP3CB, PRIM1, PRKACA, PRKCA, PRKCQ, PRKN, PRMT1, PRMT9, PRP4K, PRPF31, PRPF38B, PRPF40B, PRPF6, PRR5L, PSMG2, PTBP1, PTEN, PTOV1, PTPN2, PTPRC, PTTG1, PUM1, PUS1, PWWP2A, PWWP3A, PYHIN1, RAB11FIP4, RAD23B, RAD50, RAD51B, RAD51C, RAD52, RAD54L2, RAE1, RAF1, RARG, RB1, RBBP4, RBFOX2, RBL1, RBL2, RBM10, RBM15, RBM17, RBM19, RBM27, RBM39, RBM41, RBM42, RBM5, RBM6, RBPJ, RCOR1, RELB, RERE, REXO4, RFC1, RFC3, RFC4, RFX8, RGS14, RHNO1, RINT1, RIPOR2, RLF, RMI2, RNASEH2A, RNF4, RNF8, RORA, RPAP1, RPRD1A, RPS14, RPS6KA3, RPS6KA4, RPS6KA5, RPTOR, RRP1B, RSBN1, RSRC1, RTEL1, RTF2, RUNX1, RUVBL1, RXRA, RXRB, RYBP, S1PR1, SACK1D, SAFB2, SAMD4B, SAP30, SAP30L, SARS1, SART1, SART3, SATB1, SBNO2, SCAF1, SCAF4, SENP1, SEPTIN4, SEPTIN7, SEPTIN8, SERBP1, SETBP1, SETD2, SETD4, SETMAR, SF3A2, SF3B1, SF3B2, SF3B6, SFSWAP, SGK1, SGO2, SHLD1, SHLD2, SIN3B, SKAP1, SLC15A4, SLC16A1, SLC2A4RG, SMAD2, SMARCA2, SMARCA4, SMARCAL1, SMARCB1, SMARCC1, SMARCD1, SMARCE1, SMC3, SMNDC1, SMURF2, SMYD3, SNRNP40, SNRNP70, SNRPD3, SNRPE, SNRPF, SOS1, SOX8, SP140, SPATA22, SPEN, SPRED2, SPTBN1, SREBF1, SRPK2, SRRM2, SRSF1, SRSF10, SRSF2, SRSF3, SRSF8, SSB, STAG1, STAT3, STK11, STK16, SUN1, SUN2, SUPT20H, SVIL, SWAP70, SWSAP1, SYCE2, SYCP2, SYF2, TACC1, TAF1A, TAF4B, TASOR2, TATDN1, TBL1X, TCF3, TELO2, TET1, TET2, TEX14, TFCP2L1, TFEB, TGIF2, THOC3, THOC6, THRA, TIAL1, TK2, TMEM109, TNFRSF1B, TNFSF4, TNIP1, TNIP3, TNKS2, TNRC6A, TOB1, TONSL, TOP2A, TOP3B, TP53, TRERF1, TRIM32, TRIM37, TRIP12, TRIP13, TRMT6, TRMT61A, TSC22D1, TSC22D3, TSEN2, TSHZ2, TSHZ3, TSN, TTC21B, TTI1, TTI2, TUBG2, TUBGCP3, TXN, UBA7, UBE2I, UBE2S, UBE2V2, UCHL5, UPF1, UPF3A, UPF3B, USP19, USP21, USP3, USP39, VDR, VEGFA, VIM, VPS4B, VRK1, WASHC5, WBP11, WDR18, WDR4, WDR43, WDR5, WDR6, WDR76, WEE1, WNT7A, WRAP53, WRNIP1, WWOX, WWTR1, XIAP, XPC, XRCC3, XRCC4, XRCC5, YJU2, YJU2B, YTHDF1, YY1, YY2, ZBED6, ZBTB1, ZBTB16, ZBTB2, ZBTB33, ZBTB38, ZBTB40, ZBTB49, ZC3H12A, ZC3H13, ZC3HAV1, ZEB1, ZEB2, ZFAT, ZFP36L2, ZFP62, ZFP69, ZFX, ZGPAT, ZGRF1, ZHX2, ZMIZ1, ZMPSTE24, ZMYND8, ZNF136, ZNF142, ZNF19, ZNF20, ZNF217, ZNF226, ZNF227, ZNF266, ZNF280D, ZNF319, ZNF331, ZNF335, ZNF337, ZNF345, ZNF362, ZNF433, ZNF439, ZNF44, ZNF440, ZNF441, ZNF443, ZNF491, ZNF518B, ZNF555, ZNF562, ZNF563, ZNF564, ZNF566, ZNF567, ZNF572, ZNF589, ZNF593, ZNF599, ZNF627, ZNF669, ZNF678, ZNF692, ZNF700, ZNF708, ZNF709, ZNF721, ZNF740, ZNF763, ZNF791, ZNF799, ZNF823, ZNF827, ZNF83, ZNF845, ZNF846, ZNF891, ZNFX1, ZRANB2, ZRSR2, ZSCAN29, ZSWIM7, ZXDC
